Paper: PMC13658603
Gene lists read by software from the paper's tables and supplementary files (Rummagene). Names were converted to human gene symbols, whatever the organism studied; row order is not kept.

Column: Table1.docx-1-Primer
Genes (6): AKT1 CXCL8 EGFR GAPDH PTGS2 TNF

Column: Table1.docx-2-47
Genes (47): ACHE ADRB2 AKT1 AR BRCA1 CASP1 CCR2 CCR5 CXCR1 CXCR2 CYP1A2 CYP2A6 CYP2D6 CYP2E1 CYP3A4 EDNRA EGFR ELANE ERBB2 ESR1 ESR2 FLT1 FOXO3 FYN HDAC6 IDH1 KCNH2 LCK LMNA MAPK1 MAPK14 MAPK3 MMP1 MMP9 NFE2L2 NR3C1 PCK1 PPARD PRKCA PTGS1 PTGS2 PTPRC RAF1 RELA RXRA STAT3 TSHR

Column: Table1.docx-2-29
Genes (29): ABCB1 AKR1C3 ALDH1A1 APP BIRC5 CDC42 CXCL8 CYP1A1 CYP1B1 FEN1 GSK3B HIF1A HSP90AB1 IDO1 KDM1A MAPT MEN1 NCOA2 NFKB1 NOS2 NOS3 P2RX7 PPARA PRKACA PRSS1 PTPN1 RAC1 RUNX1 TERT

Column: Table1.docx-2-17
Genes (17): ABCC2 ABCC3 ABCC4 AGTR1 ALOX5 CA9 EDNRB HDAC1 HDAC2 HDAC3 MPO NEU1 PDPK1 PGR PPARG SLC29A1 SMAD3

Column: Table1.docx-3-Clossness_unDir
Genes (10): AKT1 EGFR ESR1 GSK3B HIF1A MAPK3 NFKB1 PPARG PTGS2 STAT3

Column: Table1.docx-3-Betweenness_unDir
Genes (10): ABCB1 AKT1 EGFR ESR1 HIF1A HSP90AB1 MMP9 PPARG PTGS2 STAT3

Column: Table1.docx-3-Degree_unDir
Genes (10): AKT1 CXCL8 EGFR ESR1 HIF1A MAPK3 MMP9 NFKB1 PPARG PTGS2

Column: Table1.docx-3-Target-Pathway
Genes (10): AKT1 CXCL8 EGFR GSK3B MAPK1 MAPK3 MMP9 NFKB1 PTGS2 RELA
